Source: Rummagene, which extracts columns of genes from supplementary tables. Genes are given as human symbols even where the study used another organism, and not in the table's order.

Genes (294): OGT, SREBF2, LDLR, ZFPM2, RAB10, PRELID2, TFDP2, EIF5A2, CTDSPL, RUFY2, NLRP3, DYRK1A, LBR, SMG5, SPPL2A, SERPINE1, CYB5A, TWF1, NRSN2, MAP3K4, CCKBR, S1PR1, HOXC4, ASCC3, WNT10B, PTPRD, ZBTB34, SSX2, CEP55, MAFB, SLC16A1, EIF4E, GNB2, ELAVL2, ALCAM, ZNF675, EPHA7, CHUK, SIRT1, SMAD2, FBXW7, RAB34, PTBP2, TXNIP, OTUD4, NFIA, IPO5, NFIB, TGFB2, EFCAB11, DYNC2H1, IKBKB, SLC35D1, VAV2, MLEC, GNA13, BTBD3, RAP2C, ARL8B, EARS2, PAPPA, RCC2, ARL5B, ZNF365, YWHAB, KLF6, ITGB8, STARD13, TMED7, TNFRSF10B, CCDC71L, HIC2, ATP5MC3, STAT4, WWTR1, PARD6B, TET3, MEF2C, EPB41L3, RHOB, CFTR, ZEB2, RAB14, HCCS, SSX2B, PDIA3, ZFYVE26, PTP4A2, INO80, ELAVL4, BAG2, PRDM1, PHLPP1, HMGB1, WNT1, IGF2BP2, CLEC16A, ABI2, BRD3, MAP3K5, TMEM9B, GLRX5, GAN, ASXL1, RIF1, DSTYK, TRIM59, BCOR, RAB8B, NMNAT2, ACVR1, TGIF2, OR2A4, CDC27, MNT, SNAPIN, DCLRE1B, KAT6A, GPATCH8, RPS6KA5, DYNLL2, TRAM1, LCOR, GPRASP3, PPRC1, GPRC5A, SESTD1, C10orf88, PTPN4, BCL2L11, RAB3D, IBA57, SLC25A3, BRPF1, SYNCRIP, SECISBP2L, CDC25B, SLC9A1, TNRC6B, FOXO1, PSMD9, PRR14L, SCML2, MTPN, CERS6, YWHAG, UBQLN1, KCTD20, KLF12, ARL6IP1, PHF19, DCUN1D3, HOXC8, RRAS2, ZBTB43, CDS1, PRRC2B, EFNB2, PPP6R1, PRNP, ARIH1, SEPTIN8, DNMT1, ERRFI1, PTEN, LMO2, NPTX1, GNB5, CYTH4, IGF1R, CCT6A, SFPQ, DDX6, EOGT, SNRPD1, ERBB2, SEPTIN7, OCRL, SCD5, PKNOX1, BAP1, POLDIP3, SH2B3, VPS37A, PRKAA2, MIER3, MAP2K6, FAM168B, RAB31, ECT2, TOX, FOXC1, AFF4, PPP1R15B, JARID2, ZC3H4, MACC1, IL6ST, IREB2, ARK2N, ZMAT3, OPA3, MAPK9, POLR3G, PRRC2C, BMP3, RANGAP1, HSP90B1, PAK2, DPY19L1, PLXNA3, THAP5, NRBF2, RNF168, ARRDC3, FOXN3, ZBTB18, PHLPP2, KANSL1, DICER1, CREBZF, TNRC6A, STAT5A, CAND1, LRRC40, FXR1, NACC1, CLOCK, SOCS1, ITGA5, MAP3K9, STX6, BICD2, VCF1, UBR5, CDK19, NRP2, ZNF148, PDCD10, THRB, ZNF721, USP4, ARID1A, BEX4, ZNF254, WNK1, SIK1, TET1, NRP1, NRAS, EPM2AIP1, HNRNPUL2, RPL36A, FOXO3, F3, WASL, TIAM1, YPEL1, POLR3H, FUS, YAP1, NAMPT, TNKS2, HNRNPF, GTF3C4, UBXN7, PAX6, ADARB1, HOXB5, SOS2, KIAA1549, KDELR1, ZNF608, NEURL4, PBXIP1, TM9SF3, SHROOM1, USP53, RAB12, MDM4, KIAA1549L, E2F3, RASSF8, ADNP2, STX16, MTMR9, KLF11, RNMT, ZEB1, EPHA2, SP3, SMARCD1, RNF145, FOXJ3
Column: 3198590.f2.docx-0-Gene
Caption: Table S2: the detailed results of the targeted genes  Click here for additional data file

Paper: PMC8972154
